Gene lists read by software from the paper's tables and supplementary files (Rummagene). Names were converted to human gene symbols, whatever the organism studied; row order is not kept.

Genes (7): VIM S100A4 PDGFRA FAP GAPDH EGFR ACTA2
Column: Table1.docx-0-Gene
Caption: Click here for additional data file

Paper: PMC9355319
